Gene lists read by software from the paper's tables and supplementary files (Rummagene). Names were converted to human gene symbols, whatever the organism studied; row order is not kept.

Genes (5): EMD TSPO RTCA PIP FANCC
Column: main.nxml--Variable_abbreviation
Caption: of patent types. The operational definitions of those variables are summarized in the following **Table 1**  Variable abbreviations and definitionsRPCPAPPPRSTAFACPBRPARPIPPUP

Paper: PMC10031475
